Paper: PMC10248215
Source: Rummagene, which extracts columns of genes from supplementary tables. Genes are given as human symbols even where the study used another organism, and not in the table's order.

Column: LSA-2023-02025_TableS1.xlsx-Table_S1-Unnamed_3
Genes (16): DACH2, FGF12, LPP, LRP1B, LYSMD4, NBPF8, PAMR1, PRMT8, RUSC2, RYR3, SRGAP2C, STAT4, TBC1D14, TUFT1, UBE2G2, ZNF292

Column: LSA-2023-02025_TableS1.xlsx-Table_S1-Unnamed_4
Genes (11): CSMD1, CUX1, DLGAP2, FGF12, IL3RA, LYSMD4, NBPF8, PRR20E, RASA4B, SRGAP2C, ZNF292
